Paper: PMC7014202
Source: Rummagene, which extracts columns of genes from supplementary tables. Genes are given as human symbols even where the study used another organism, and not in the table's order.

Column: ijms-21-00520.nxml--PTGES-2; ijms-21-00520.nxml--EP3; ijms-21-00520.nxml--EP4
Caption: in EAT to clarify their effects on cAMP intracellular concentrations in case of excessive (**Table 4**)  EP3, EP4, and PTGES-2 are involved differently in cAMP production in EATADCY1ADCY2ADCY3ADCY4ADCY5ADCY6ADCY7ADCY8ADCY9ADCY10
Genes (10): ADCY7, ADCY4, ADCY8, ADCY2, ADCY3, ADCY10, ADCY1, ADCY6, ADCY5, ADCY9
